Paper: PMC6901984
Source: Rummagene, which extracts columns of genes from supplementary tables. Genes are given as human symbols even where the study used another organism, and not in the table's order.

Column: DataSheet_1.docx-4-gene
Caption: and have lower annual mean temperatures (21–24°C in QLD, 24–27°C in NT and WA; **Figure S1**)  Click here for additional data file
Genes (22): CCT6A CDK12 CYLD DDX41 DHX8 FUBP3 HSPA4 LEMD2 MANEA NBR1 NOMO3 PIGT RBM34 SBDS SMG1 SON STRN SYNRG THOC1 TOB1 TRMT1L TTC31

Column: DataSheet_1.docx-5-gene
Caption: and have lower annual mean temperatures (21–24°C in QLD, 24–27°C in NT and WA; **Figure S1**)  Click here for additional data file
Genes (11): ARNT2 BDP1 DDX41 HSPA4 PIGV PRELID1 RASA1 RNF14 SERF1A SMG9 UQCRC2

Column: DataSheet_1.docx-6-gene
Caption: and have lower annual mean temperatures (21–24°C in QLD, 24–27°C in NT and WA; **Figure S1**)  Click here for additional data file
Genes (16): ABCC3 BECN1 FRZB LEMD2 LHFPL6 MCM3AP MYPOP NUBP2 PCNT PTPRC SMG1 SON SREK1 SYNRG TOB1 TPRN

Column: DataSheet_1.docx-7-gene
Caption: and have lower annual mean temperatures (21–24°C in QLD, 24–27°C in NT and WA; **Figure S1**)  Click here for additional data file
Genes (7): BCAP31 EIF3A MAGED2 RBM34 SMC1A STXBP1 TOB1
